Paper: PMC10806268 (part 79 of 167)
Source: Rummagene, which extracts columns of genes from supplementary tables. Genes are given as human symbols even where the study used another organism, and not in the table's order.

Column: mmc5.xlsx-h_all_v2022_1_Hs_symbols-Unnamed_228
Genes (826): ABCA2, ABCC1, ABCC8, ABHD17C, ACKR3, ACSF3, ACTL6A, ACTN3, ADAM15, ADAM17, ADGRE3, ADGRG3, ADGRL3, ADIPOQ, ADRA2B, AGFG1, AGO2, AGT, AIMP1, ALOX5, ALPI, AMBRA1, AMDHD1, ANAPC11, ANK3, ANKRD1, ANKRD16, ANKRD2, AOAH, AP4E1, APBA1, APBB1, APH1B, APLP1, APOA1, APOA4, APOE, AQP11, ARHGAP28, ARHGAP32, ARL2BP, ASAH1, ASB12, ASGR1, ASPDH, ASXL1, ATF2, ATG10, ATG2A, ATM, ATP1B2, ATP5F1A, ATP6V1D, ATP7B, ATR, B3GAT2, BACE1, BAD, BANK1, BAX, BBC3, BCKDHB, BCL2, BCL2L1, BCL3, BCL7A, BCL7B, BDKRB2, BECN1, BFSP2, BGLAP, BLOC1S6, BMP7, BRCA1, C10orf90, C4A, C4B, CA11, CABP2, CABS1, CACNA1C, CACNB2, CALR, CAMSAP1, CARD9, CARMIL1, CATSPERT, CAV1, CBLIF, CBR4, CCDC170, CCDC186, CCDC66, CCL13, CCN6, CCND1, CCNG1, CCNJL, CCNT1, CD207, CD27, CD36, CD74, CD81, CD84, CDC14A, CDH24, CDK14, CELA2B, CELA3A, CFAP65, CFP, CHCHD4, CHFR, CHMP3, CHMP6, CHMP7, CHPF, CHRNA9, CHRNG, CHST1, CIART, CLASP2, CLDN11, CLDN5, CLEC5A, CLIC4, CLOCK, CNOT12, COCH, COG7, COL5A1, COMMD1, CPB2, CPPED1, CRIM1, CRY2, CRYBA1, CSF2, CSF2RA, CSRP3, CTBP1, CTH, CTNNB1, CTNS, CTSW, CTTN, CXCL12, CXCL2, CYFIP2, CYP19A1, CYP26B1, CYP2A6, DAB2, DAPK1, DAZ1, DBN1, DCAF12, DCN, DDIT4, DDRGK1, DDX11, DDX51, DEFB4A, DENND1B, DGUOK, DHRS7B, DHRS7C, DHX9, DIP2A, DIXDC1, DKK1, DLG1, DLG3, DLG5, DLL1, DMD, DNAH14, DNAH2, DNAJC5, DOC2B, DOCK11, DPM2, DPM3, DPPA3, DR1, DRD3, DRD4, DUS2, DYNC1LI1, E2F1, ECT2, EDN1, EDN2, EEF1A2, EFNA1, EHD3, EIF2AK3, EIF2AK4, EIF2S2, EIF4EBP2, EMB, EN1, ENPP2, EPC2, EPGN, EPHA4, EPHB4, EPHB6, EPHX2, ERBB3, ERBB4, ERRFI1, EVL, EVPL, EXOSC2, EXOSC6, FABP5, FAM220A, FAP, FASLG, FBP1, FBXL15, FBXO7, FBXW7, FCRL3, FGF1, FGF13, FGF19, FGF6, FGF8, FGF9, FIS1, FKBP1A, FLRT2, FLT1, FMN1, FMO1, FN1, FOCAD, FOXC1, FOXL2, FOXM1, FOXO1, FOXP3, FOXS1, FZD4, G6PD, GABRA1, GABRA2, GABRB1, GADD45A, GAL, GALNS, GCHFR, GDI1, GEN1, GGT5, GHRH, GLB1, GMCL2, GNAQ, GNG7, GOLGA2, GOLPH3, GPAM, GPER1, GPRC5A, GRID2, GRIN2D, GRK2, GRK3, GRM1, GRM5, GRM7, GSC, GSDMD, GSG1L, GUCY1A1, GUK1, GZF1, H1-6, H2AC21, H2AC8, H2AP, H2BC10, H2BC12, H3-3A, H3C11, H4C4, HBEGF, HCN1, HCRT, HDGF, HELLS, HELZ2, HES1, HEY1, HIPK4, HKDC1, HLA-F, HMGA2, HMGCR, HMGCS2, HNRNPD, HORMAD1, HOXA1, HOXA7, HPN, HSP90AA1, HSPA1B, HSPB1, HTR4, HYAL1, IAPP, IER3IP1, IFIT5, IFITM1, IFT140, IFT172, IGF1, IGFBP1, IL13RA1, IL1A, IL1RAP, IL20, IL23R, IL27RA, IL36A, IL36RN, IL6, IL6ST, IL7R, IMPDH1, INHBA, INPP4A, INPP4B, INPP5D, INS, INSC, IRF1, IRF5, IRF7, IRGM, ISG20, ISYNA1, ITGA1, ITGA2, ITGB2, ITGB3, ITGB4, ITGB6, ITGBL1, ITK, ITPKB, ITPR2, ITPR3, JAK3, JAKMIP1, JAM3, JPH2, JPH3, KANK2, KAT2A, KBTBD2, KCNC1, KCNC2, KCND3, KCNIP2, KCNK9, KCNMA1, KCNT2, KCNV2, KCTD6, KDM4D, KEL, KIF25, KIF3C, KIF4B, KIT, KLC1, KLHL6, KPNB1, KRT75, L3MBTL2, L3MBTL3, LARP6, LCK, LDLRAP1, LEFTY2, LEP, LGMN, LIMK1, LIMS1, LIPN, LONP2, LRP6, LRRC19, LRRC8C, LSP1, LTBP1, LY96, LYRM4, MAGI3, MAGOH, MAN1B1, MAN2A1, MAP1B, MAP2K1, MAP2K2, MAP2K5, MAP3K4, MAPK14, MAPT, MARCHF8, MARK2, MAST2, MBIP, MBP, MBTPS2, MC4R, MDK, MECP2, MED12, MED14, MED21, MEGF8, MEIKIN, MEN1, MEOX1, MEX3B, MFAP4, MICU3, MID1, MMP12, MMP3, MMP9, MORC2, MRPL57, MRPL58, MRTFB, MS4A1, MSH2, MT-ND4L, MT1M, MTCH1, MTMR9, MTOR, MUL1, MXI1, MYH1, MYO10, MYO6, MYO9B, NAPB, NAV2, NAV3, NCF1, NCOA1, NDE1, NDEL1, NDUFA6, NDUFB1, NEDD4L, NEK10, NFATC4, NFE2L2, NGRN, NKX1-1, NKX2-2, NLRP1, NLRP12, NME5, NME8, NMI, NMNAT1, NMT1, NOCT, NODAL, NOG, NOS1, NOS2, NOTCH1, NOXA1, NPAS4, NPNT, NSMF, NSUN5, NTNG1, NTRK3, NTSR1, NUMBL, OGT, OPA1, OR10A5, OR10R2, OR13C9, OR1N2, OR4C46, OR4E1, OR51B6, OR52A5, OR5F1, OR5T2, OR9Q2, ORM1, P2RX1, P2RY6, PA2G4, PABPC1L, PABPN1, PAFAH1B1, PAK1, PAK2, PAOX, PAPSS2, PARL, PATL1, PDCD1LG2, PDCD4, PDE4D, PDE6C, PDE8B, PDGFA, PDGFRB, PDLIM2, PDP2, PDXP, PER2, PFKFB3, PGD, PHAF1, PHC1, PHETA2, PHF5A, PI16, PI4KA, PIK3CA, PIK3CG, PIK3R1, PIKFYVE, PKD2, PKIA, PLA2G12B, PLA2G3, PLAU, PLCG2, PLCL2, PLD2, PLEKHO1, PLK1, PLN, PLOD1, PNLIPRP2, PNPT1, POU4F2, PPCS, PPIB, PPP1R10, PPP1R35, PPP2R2A, PPP2R5A, PPP3CA, PRAME, PRKAA2, PRKAG1, PRKAG3, PRKCA, PRKCB, PRKCH, PRKCQ, PRKD1, PRKG2, PRKN, PRKX, PRMT6, PROS1, PRPH2, PSMC3, PTAFR, PTEN, PTH, PTK2, PTK2B, PTPN12, PYCR2, QSOX1, QSOX2, RAB11B, RAB17, RAB27A, RAB38, RAB3B, RAB3GAP1, RAB40C, RAC1, RAD21L1, RALGAPB, RANBP1, RAPGEF1, RAPSN, RARA, RASSF9, RBKS, RBL2, RBP4, RBX1, RC3H2, REPS1, RFX4, RGCC, RGMA, RGS4, RHOA, RHOT2, RHOU, RIC1, RICTOR, RIPK1, RMDN1, RNF31, RNF6, ROCK2, ROMO1, RPA4, RPAP2, RPS21, RPS6KB1, RPUSD3, RRAS, RSF1, RSRC1, RTP1, RTP5, RUVBL1, RXRG, SALL4, SCARB1, SCN5A, SDHB, SEC22A, SELPLG, SEMA3E, SEMA4A, SEMG2, SERPINA4, SERPINB6, SESN2, SETD2, SETDB1, SETX, SF1, SFN, SFRP1, SH3BP4, SHISA7, SHOX2, SIN3A, SIRT1, SIRT6, SLAMF1, SLC13A1, SLC17A8, SLC1A2, SLC1A4, SLC25A32, SLC27A6, SLC30A10, SLC30A4, SLC35B4, SLC39A14, SLC3A2, SLC4A5, SLC6A17, SLC6A2, SLC6A9, SLC7A13, SLC7A5, SLC7A6, SLC8A3, SLIT3, SLMAP, SMARCA2, SMARCB1, SMARCC2, SMARCD1, SMCR8, SMU1, SNAI2, SNRNP48, SNX2, SOD1, SOS1, SOST, SOX4, SOX7, SP1, SP2, SPAAR, SPAST, SPG11, SPHK1, SPINK4, SPTBN4, SPTBN5, SPX, SRC, SRI, SRSF10, SRSF2, SRSF7, SRSF9, ST3GAL1, ST6GALNAC3, STAG2, STAP1, STEAP4, STOM, STOX1, STX19, STX1A, SUCLA2, SULF2, SULT1A4, SUMO1, SUMO3, SUSD4, SV2A, SYF2, SYNE3, SYNGR2, SYNJ1, SYT4, SYT9, TAB2, TAF15, TAF6, TAP1, TAPT1, TBC1D30, TBC1D3F, TBX2, TBX21, TCF4, TCF7, TCL1B, TCN1, TCP10L, TECRL, TERF1, TEX15, TFAP2B, TFF2, TFRC, TGFBR1, TGM3, THY1, TICAM1, TIGAR, TIMM8B, TKFC, TLE1, TLR8, TMCO1, TMEFF2, TMEM14A, TMEM64, TMF1, TNFRSF1B, TNFSF11, TOLLIP, TOMM70, TOR1A, TPMT, TRADD, TRHDE, TRIM29, TRIM32, TRIM72, TRIML1, TRIML2, TRIP6, TRPM4, TRPV6, TRUB1, TSPAN6, TUBA4A, TUBB8B, TUBGCP3, TULP1, TWIST1, TXN2, UBE2G1, UBE2N, UBE2V2, UBXN10, UCP1, UCP2, UFM1, USP36, VPS13A, VPS25, VPS4A, WAS, WASHC2C, WDR75, WIPI1, WNT1, WNT10B, WNT11, WRN, WRNIP1, XBP1, YEATS4, YWHAE, YWHAG, ZAP70, ZDHHC6, ZFPM1, ZG16, ZNF365, ZNF367, ZNF385A, ZNF433, ZNRF2, ZWILCH

Column: mmc5.xlsx-h_all_v2022_1_Hs_symbols-Unnamed_229
Genes (829): AASDHPPT, ABCA1, ABCA12, ABCA4, ABCB1, ABCB7, ABCD3, ABL1, ACAD11, ACO2, ACSBG1, ACSL1, ACTN3, ACVR2B, ACVRL1, ADCK1, ADGRB1, ADIPOR1, ADRA2A, ADRB3, AGO3, AGT, AGTPBP1, AJAP1, AK9, AKAP13, AKIRIN2, AKTIP, ALDH1A2, ALG5, ALKBH1, ALOX12B, ALPL, ALX1, AMBN, AMIGO1, ANAPC4, ANKRD42, ANO1, ANO8, ANO9, ANXA4, AP2A1, APC, APIP, APLP2, APOE, APOF, AQP1, ARC, ARFIP2, ARG1, ARHGAP40, ARHGAP45, ARHGEF2, ARHGEF5, ARIH1, ARL6IP4, ARL8A, ARX, ASB2, ASCL1, ASIP, ATOH7, ATP13A5, ATP1B3, ATP2B3, ATP6V0D2, ATP6V1G2, ATP6V1H, ATP7A, AXL, AZI2, BABAM1, BACE1, BACH2, BAIAP2, BAMBI, BCAR1, BCAS3, BCL2, BDKRB1, BDNF, BHLHA15, BLOC1S3, BMERB1, BMF, BMP4, BMP7, BMP8A, BNIP3, BRCA1, BRCA2, BRCC3, BRD7, BRIP1, BSND, C1QBP, C1QL4, C3AR1, C4B, C5, C6orf89, CABP2, CACNA1C, CACNA1D, CACNA2D3, CACNB3, CALCR, CALHM5, CALM2, CALM3, CALML6, CALR, CAV3, CBFB, CCDC186, CCL14, CCL20, CCN2, CCN3, CCNT2, CCNY, CCNYL1, CD1A, CD1D, CD200, CD276, CD2AP, CD3D, CD47, CDC14C, CDC23, CDC42BPB, CDCA8, CDH22, CDK10, CELA3B, CEP131, CEP164, CEP290, CEP295, CER1, CERT1, CFAP157, CFAP263, CHCHD1, CHRNE, CHST1, CHSY1, CITED4, CLEC19A, CLIC1, CLN8, CLPB, CLSTN1, COL26A1, COL5A2, COMT, COX8C, CPAP, CPD, CREBL2, CRKL, CRNKL1, CS, CSF2RB, CSMD1, CSRP3, CTF1, CTLA4, CTNNB1, CTSB, CTSG, CTSZ, CXCL10, CXCL3, CXCL8, CYBA, CYP11B1, CYP26B1, CYP2A7, CYTL1, DACT1, DAPK3, DAXX, DAZL, DBH, DCC, DDRGK1, DDX3X, DDX49, DERL2, DGKD, DHFR, DHX35, DLG2, DLG4, DLGAP3, DNAJC30, DND1, DNM2, DPH3, DRC2, DRC4, DRD4, DRD5, DUOXA1, DYNLL1, DYNLT2B, E2F1, ECE1, EDNRB, EFNA1, EFNA3, EGFR, EGR2, EIF1AX, EIF2S2, EIF4A2, EIF4A3, EIF4G1, ELN, ELSPBP1, EML1, EN2, ENG, ENPP4, ENPP7, ENTPD1, EPHA6, EPHA7, EPS8, ERBB2, EREG, EXOC1L, EXT1, F8, F9, FAM120B, FAP, FARSA, FBXO38, FER, FER1L5, FERMT1, FGF10, FGF2, FGF20, FGF7, FGF9, FGFR1, FGFR4, FITM1, FLCN, FLII, FLRT1, FLT1, FLT3, FLT3LG, FOLR1, FOXC1, FOXO1, FOXO3, FOXO4, FOXP1, FRK, FRMD8, FRS2, FURIN, FXR1, FYN, GABRA2, GABRB2, GABRG3, GALNT14, GATA1, GCH1, GCKR, GCLC, GDF2, GDF7, GDNF, GET4, GFPT1, GHRHR, GHSR, GIT1, GJA4, GJB2, GJC3, GLG1, GLIS1, GMNN, GNAS, GNB4, GNL3L, GOLGA3, GORASP2, GPAM, GPC3, GPER1, GPR63, GPR65, GPRASP3, GPRC6A, GRIA1, GRIN2B, GRK3, GSK3A, GSTP1, GTF2H5, GUCY1B1, GZMB, GZMH, H1-8, H2AX, H2BC9, H3-3B, H4C1, H4C4, H4C6, HAO1, HAUS6, HBEGF, HCRTR1, HDAC7, HEPH, HERC5, HES1, HEY2, HJURP, HLA-E, HLA-G, HMGN1, HMOX2, HNRNPA2B1, HNRNPU, HOXA3, HOXA5, HOXA9, HPCA, HPGDS, HSD17B6, HSD17B7, HSF4, HSP90AB1, HSPA2, HTR2A, HTR3C, HTR5A, IFITM5, IFNG, IGF2, IGFBP2, IGFBP5, IGFN1, IGHMBP2, IKZF3, IL13RA2, IL17C, IL17RA, IL17RC, IL1B, IL23A, IL36RN, IL6, IL7R, IL9, ILK, IMPACT, IMPDH2, ING2, INO80E, INPP5B, IQCB1, IQSEC1, IRAK1, IRF4, IRF7, ISL1, IST1, ITGA2, ITGA3, ITGB3, ITGB6, ITGB7, ITPA, ITPR1, ITPR3, JAGN1, JAK2, KANK2, KAT8, KCNA1, KCNC2, KCNE1, KCNE2, KCNE4, KCNH1, KCNIP1, KCNMB1, KCNU1, KDR, KDSR, KHSRP, KIF11, KIF18A, KIF18B, KIF22, KIF4A, KIF5A, KLF15, KLF4, KLF7, KRAS, LACC1, LAMC2, LDLRAD3, LEF1, LEP, LGALS3, LHCGR, LIMA1, LMAN2, LRRC24, LTBP2, LTF, MAGI3, MALSU1, MAP2, MAP2K2, MAP3K12, MAP3K4, MAP3K7, MAPK1, MAPK8, MAPK8IP1, MAPT, MARCKS, MBNL1, MCOLN1, MED23, MEF2C, MEFV, MEIG1, MEOX2, MESP2, MET, MGMT, MGST2, MICALL1, MIF, MLST8, MLXIPL, MMP10, MMP7, MN1, MOB4, MORF4L2, MRM3, MRNIP, MRPL46, MSX1, MT-ND5, MT1X, MTA2, MTHFR, MTMR2, MYB, MYD88, MYH2, MYO7A, NANOS1, NAXD, NCEH1, NCF4, NCK2, NCOA3, NDUFB2, NDUFB4, NEK2, NF1, NGF, NHERF1, NHERF4, NIBAN2, NKAIN1, NKX2-1, NKX2-3, NKX6-1, NLRP4, NOCT, NOD1, NOM1, NOP9, NOS2, NOTCH1, NPPC, NPY, NR5A2, NRP1, NSMCE2, NUP214, OIT3, OPHN1, OR13D1, OR1N1, OR1S2, OR2AG1, OR2T29, OR2V2, OR4D1, OR4D10, OR4F5, OR51B6, OR5AP2, OR6T1, OSBPL3, OSTF1, OXT, P2RX2, P2RY1, PAFAH1B1, PAK2, PAK3, PARP1, PAWR, PCSK1, PDGFB, PDGFRA, PDPK1, PDX1, PECR, PEG10, PGF, PGK2, PGLYRP1, PHACTR4, PHB1, PHC2, PI4KB, PID1, PIK3CB, PIK3R2, PINK1, PKIB, PLA2G2C, PLA2G4A, PLA2G6, PLCE1, PLD1, PLEK, PLEKHG5, PLGRKT, PLP1, PLPPR3, PLS1, PLXNB2, PNISR, PNO1, POGZ, POLDIP3, POU4F1, PPARA, PPIC, PPM1L, PPP1CB, PPP1R10, PPP4C, PRKAA1, PRKAA2, PRKAB2, PRKCD, PRKCI, PRKN, PRKX, PRMT6, PRNP, PROM2, PRSS12, PRSS2, PSAT1, PSEN1, PSMA8, PSMB8, PSMC1, PSMD10, PSMF1, PSPC1, PTEN, PTGER3, PTPN1, PTPN2, PTPN22, PTPN23, PTPN5, PTPN9, PTX3, PYDC2, RAB22A, RAB25, RAB27B, RAB3IL1, RAB4A, RAB8A, RAC2, RAD51AP2, RAF1, RALGAPA2, RANBP3L, RANGAP1, RAPGEF2, RASD2, RBM24, RBM4, RELA, RELL2, RELN, REPS2, RGN, RGPD5, RHOH, RIF1, RIPK2, RND1, RNF130, RNF182, RNF185, ROMO1, RPAP2, RPS24, RPS6KA5, RREB1, RS1, RTRAF, RUNX2, RWDD1, RXRA, SAFB, SAR1B, SASH1, SATB1, SAV1, SAXO1, SBK1, SCARA5, SCN7A, SCNN1A, SDHC, SEC31A, SEM1, SEMA3E, SEMA3F, SEPTIN6, SERPINB5, SERPINE2, SF3B3, SFPQ, SFRP2, SFTPB, SGCA, SGTA, SH2B1, SH3RF1, SHC1, SHISA9, SIN3A, SIPA1L1, SIRT2, SKIL, SLC11A1, SLC12A7, SLC13A2, SLC16A1, SLC1A5, SLC22A31, SLC23A2, SLC24A3, SLC2A1, SLC39A10, SLC39A11, SLC39A5, SLC44A4, SLC6A3, SLC7A1, SLC7A5, SLCO6A1, SLF2, SLIT2, SMAD3, SMARCA4, SMARCAD1, SMARCD1, SMARCD2, SMC6, SMO, SMPD3, SNX22, SNX32, SOCS2, SOD2, SORL1, SOS1, SOS2, SOST, SOX4, SOX9, SP1, SP3, SPG21, SPG7, SPHK1, SPRED2, SPRR2A, SRC, SRGN, SRRM4, SRSF3, ST3GAL2, ST3GAL5, ST8SIA6, STC1, STING1, STX16, STX19, STX2, STX4, SURF1, SYCE3, SYCP3, SYNGR1, SYNJ2, SYTL4, TACR2, TACSTD2, TAF7, TAFAZZIN, TAOK2, TAOK3, TAP2, TARDBP, TAS1R2, TAS2R3, TBC1D5, TCF3, TCHP, TENM4, TENT4B, TERF2, TEX14, TGFB1, TGM4, TH, THAP6, THEMIS, TIAM1, TIAM2, TICRR, TJP1, TKFC, TLE2, TMCO1, TMEM14B, TMEM59L, TMEM64, TNF, TNFAIP3, TNFAIP6, TNFRSF25, TNS2, TOR1A, TP73, TPX2, TRAM1L1, TRAPPC9, TREM2, TRIM27, TRIP13, TRIP4, TRMT10C, TRPC4AP, TRPM4, TTC28, TUBA3E, TUBD1, UBA52, UBB, UBE2C, UBE2L3, UBE2O, UBE2V1, UBE2V2, UCN, UCP3, UFL1, UMODL1, UNC5B, USP36, USP49, UTP15, VCAM1, VEGFA, VPS4A, VSIR, WAPL, WFDC10A, WNT2, WNT3A, WNT8A, YY1, ZBTB16, ZBTB49, ZC3H12C, ZDHHC12, ZDHHC13, ZEB1, ZFP36, ZIC3, ZMIZ1, ZMYND10, ZNF114, ZNF143, ZNF207, ZNF358, ZNF675, ZP2, ZP3, ZRANB3

Column: mmc5.xlsx-h_all_v2022_1_Hs_symbols-Unnamed_230
Genes (840): A4GALT, AATF, ABCA3, ABCB5, ABCC1, ABCE1, ABI3, ABL1, ACADVL, ACE, ACE2, ACHE, ACSL3, ACSS1, ACTA1, ACTB, ADCY10, ADGRF1, ADGRG6, ADIPOQ, ADNP, ADORA1, ADORA2A, ADRA1D, ADRA2B, AGO4, AHR, AK5, AKIRIN1, AKR1C3, AKT1, ALDH1A3, ALOX15, ALPP, AMBRA1, AMHR2, ANAPC16, ANGEL2, ANK2, ANK3, ANKRD17, ANKRD6, ANLN, ANO10, ANO5, ANXA1, ANXA5, APPL2, AQP1, ARFGAP3, ARHGEF15, ARID5B, ARL2, ARRB2, ARSB, ARV1, ASF1A, ASL, ATG12, ATG2A, ATOH7, ATP11A, ATP1B2, ATP2A2, ATP2B4, ATP2C2, ATP5MGL, ATP5PO, ATP6V1C2, ATP6V1D, ATP7A, ATP8B3, ATXN3, AVP, B3GLCT, B4GALNT1, BAAT, BAG5, BARHL2, BBS1, BCHE, BCL10, BCL2, BCL3, BGLAP, BMP4, BMP6, BMP7, BMPER, BMPR2, BNIP3, BNIP3L, BNIPL, BPIFC, BRCA2, BTNL8, C3, C5, CA3, CACNA1D, CACNA1F, CACNA1H, CACNB4, CACNG8, CALM3, CAMK2B, CAMK2N1, CAMP, CASR, CATSPERE, CCDC22, CCL15, CCNB1, CCNP, CCRL2, CD1B, CD27, CD36, CD3E, CD40, CD55, CD74, CDCA8, CDH1, CDK13, CEACAM1, CEACAM6, CENPU, CENPX, CEP120, CEP78, CEP83, CFAP47, CFAP54, CFAP58, CHD6, CHMP2B, CHMP4A, CHPF2, CLASP1, CLDN18, CLEC4A, CLSTN2, CNIH2, COL5A3, COL9A3, COMMD7, CORO7, COX7B2, CPAMD8, CPE, CPLANE2, CPPED1, CRHR2, CRNKL1, CRP, CRX, CSF3, CSF3R, CSK, CSNK2B, CTSD, CTSH, CXCR2, CXCR4, CYBB, CYBRD1, CYCS, CYP11B2, CYP21A2, CYP3A7, CYRIB, DAAM2, DAB2, DAXX, DAZ1, DAZAP2, DBNDD1, DCAF10, DCAKD, DCLK1, DCLRE1C, DDIAS, DDX1, DDX56, DECR2, DEDD2, DEFB105A, DEFB127, DENND1C, DGKK, DHH, DHX33, DHX36, DIO3, DISP1, DLG4, DLX1, DMD, DNAH17, DND1, DOCK7, DOCK8, DONSON, DPP4, DRC2, DRD5, DRP2, DSCC1, DUOX2, DUSP1, DUSP8, E2F2, ECE1, ECT2, EFNA3, EFNA5, EGFR, EGLN1, EGR1, EHD4, EIF4B, EMD, EML2, ENG, ENO2, ENTPD2, EPAS1, EPHB2, ERBB2, ERCC1, EYA1, F2, FAN1, FAU, FBN1, FBP1, FBXL13, FBXL18, FBXL2, FBXO5, FBXW11, FCGR1A, FES, FFAR3, FGD5, FGF10, FGF13, FGF23, FGF5, FGF7, FGF8, FGFR3, FKBP1B, FLCN, FLNA, FLT3, FOLR2, FOXB1, FOXF2, FOXJ1, FOXO3, FTO, FUS, GABRA3, GABRB3, GALR3, GARNL3, GAS6, GATA2, GATA3, GCLM, GDE1, GDF5, GFRA3, GHRL, GHSR, GINS4, GIP, GIT1, GJA8, GLDC, GNAZ, GNG2, GOLGA4, GOLPH3L, GP1BA, GPAM, GPC3, GPHA2, GPR148, GPR173, GPR68, GPRC5A, GRIK1, GRIK2, GRIP2, GRM6, GSK3A, GSK3B, GTF2H1, GTPBP4, GUCY2C, GZMA, GZMM, H2BC21, H2BC7, H3-3A, H3C1, H3C14, H4C12, H4C2, HARS2, HAS2, HAT1, HAUS4, HCN1, HCRTR2, HDAC1, HDAC3, HECW2, HEG1, HERC1, HES5, HFE, HLA-F, HMGN2, HMGN3, HOXA11, HOXA5, HPD, HPN, HRAS, HRC, HSBP1, HSPA5, HTR1F, HTR2B, HTR6, HUS1, HYAL2, ICE1, ICMT, ID1, ID2, IDO1, IFI27, IFI6, IGF1, IGF2, IGFBP2, IGFBP7, IL10, IL17B, IL1A, IL1RN, IL23R, IL33, IL36B, IL6R, IL9, ILRUN, INHBA, INPP5F, INSIG2, INSR, INTS9, IRAK2, IRF2BPL, IRS1, IRS2, ITGA2B, ITGA4, ITGAL, ITGB8, ITK, ITPR2, ITPR3, JADE3, JAK1, JAK2, JAK3, JMJD8, KAT2B, KCNA1, KCNA2, KCNB1, KCNC3, KCNK13, KCNK5, KCNN4, KCNV1, KIAA0319, KIF20B, KIF23, KIF5B, KIFC1, KLC1, KLHL12, KLK3, KLRC4, KMT2A, KPNB1, KRT13, KRT18, KRT25, KRTAP4-4, LAMP1, LAMP3, LATS1, LAX1, LBH, LEF1, LEP, LGR5, LIF, LIMS2, LIN54, LIPC, LLGL1, LMNA, LMOD2, LNX2, LPAR1, LRP5, LRRTM2, LSM14B, LSR, LST1, LTBP3, LTK, MAP2K1, MAP2K7, MAP3K15, MAP3K5, MAP4K4, MAP6, MAPK14, MAPK3, MAPK8, MAPKBP1, MAPT, MARK2, MAST1, MAST2, MBD4, MCEE, MECP2, MED17, MED21, MEDAG, MEF2A, MEN1, MET, MFAP1, MICALL1, MICOS10, MITF, MKKS, MKNK2, MLXIPL, MMD, MME, MMP8, MMP9, MOB3C, MOBP, MRPL18, MSH2, MSRB3, MT-ND6, MT2A, MT3, MTA3, MTIF3, MTMR3, MVK, MYC, MYH3, MYOZ2, NAA10, NAA80, NAIP, NANOS2, NBN, NCBP3, NDST4, NDUFB3, NDUFS2, NEUROG1, NF1, NFAM1, NFKBIZ, NHERF1, NOL3, NOS1, NOS3, NOTCH1, NOTCH2, NOXO1, NPHP1, NPR2, NPRL3, NPSR1, NR2E1, NR5A2, NRBP2, NSMF, NT5C3A, NTN1, NUCB1, NUP133, OARD1, OR13C9, OR1S1, OR2AT4, OR2W1, OR51M1, OR52L1, OR5AN1, OR5D14, ORC2, OTC, OXTR, PAK3, PALM, PARD3, PARP14, PARP6, PARP8, PAWR, PBXIP1, PCDH20, PCNT, PCOLCE2, PCSK1N, PCSK5, PDCD4, PDE4D, PDE6B, PDGFA, PDGFB, PDGFRA, PDGFRB, PDLIM1, PDX1, PFN3, PHLPP1, PIAS4, PICK1, PIK3C3, PIK3CA, PIK3CD, PINK1, PIP4K2A, PIP4K2C, PKD1, PKMYT1, PLA2G3, PLAT, PLCB1, PLEK, PLEKHJ1, PLIN5, PLOD3, PLSCR1, PML, PNPT1, POGLUT1, POLN, POM121, POM121C, POMC, POP5, POU4F1, POU4F2, PPARA, PPIB, PPID, PPP1CC, PPP1R14B, PPP1R15B, PPP1R35, PRDM16, PRDX2, PRKACA, PRKAG1, PRKAG2, PRKCE, PRKD2, PRKG1, PRLR, PRND, PROS1, PROX1, PRSS37, PRTN3, PSENEN, PSMA1, PSMB10, PSMB11, PSMC2, PSMD2, PSTK, PTCH1, PTGIS, PTGS2, PTP4A2, PTPN1, PTPN11, PTPN6, PTPRC, PYCARD, PYGO1, QSOX1, RAB11FIP2, RAB30, RAB43, RAB5A, RAC3, RARS1, RB1, RBM46, RDX, REEP4, RFWD3, RGCC, RGR, RHOA, RIF1, RIPK1, RIPOR2, RND2, RNF135, RNF6, RPF2, RPL4, RPS25, RPS3, RYR1, S100B, S100G, SACK1D, SAG, SAMHD1, SARS1, SARS2, SCARF1, SCN3B, SCN8A, SCNN1B, SCP2D1, SDHD, SEBOX, SELENON, SELENOS, SEMA4F, SEMA5A, SEMA6A, SENP3, SEPTIN1, SEPTIN7, SERPINB1, SERPINB6, SERPINB8, SERPINE1, SFRP4, SFTPA2, SFTPC, SFTPD, SGO1, SH3D19, SHH, SIK2, SKIL, SKP1, SLA, SLC10A1, SLC10A6, SLC12A5, SLC16A11, SLC16A6, SLC17A1, SLC1A6, SLC24A5, SLC25A10, SLC25A29, SLC25A46, SLC26A4, SLC26A5, SLC30A10, SLC38A1, SLC45A3, SLC4A1, SLC5A12, SLC6A11, SLC6A20, SLC6A4, SLC7A11, SLC8B1, SLC9B2, SLIT2, SLMAP, SMAD4, SMAD7, SMARCB1, SMARCD2, SMARCD3, SMO, SMPD3, SNAP25, SNCA, SOCS2, SP100, SPAAR, SPAG1, SPAST, SPATA18, SPCS3, SPI1, SPINDOC, SPO11, SPOCK2, SPTBN1, SQOR, SQSTM1, SRC, SRD5A1, SRI, SRPX, SS18L1, ST3GAL4, ST8SIA5, STAU1, STIM1, STIMATE, STK17A, STK31, STT3B, STXBP3, STXBP4, SUFU, SYNJ1, SYNPO2L, SYT12, TACR1, TAF15, TAF9, TAFA5, TAOK3, TAPBP, TAS2R4, TCF12, TEC, TENT4B, TENT5B, TERT, TEX12, TFAP2B, TFRC, TGM5, THADA, THOC2, THOC5, THRB, TJP1, TLE3, TMEFF2, TMEM119, TMEM129, TMPRSS6, TNFAIP6, TNFRSF9, TNFSF11, TNFSF4, TOR1A, TP63, TPBG, TPTE, TRAF6, TRAPPC4, TREM2, TRH, TRIM32, TRIM35, TRIM54, TRIM55, TRIM58, TRPV1, TSC1, TSPO, TSPY1, TUBB6, TUBE1, TUT1, TXNDC2, UBE2B, UBE2E3, UBE2N, UBQLN3, UFL1, UHMK1, UIMC1, ULK1, UMOD, UNC5B, UPF1, UQCRC1, UQCRHL, USF1, USH2A, USP12, UTRN, VAMP7, VEGFB, VILL, VIRMA, VPS16, WASHC3, WDR5B, WFDC13, WHRN, WNT10B, WNT5A, WNT7A, XXYLT1, XYLT1, YPEL5, ZBTB7A, ZDHHC15, ZFP36L1, ZFPM1, ZGPAT, ZNF362, ZNF385A, ZNF423, ZNF438, ZNF473, ZNF567, ZNF830

Column: mmc5.xlsx-h_all_v2022_1_Hs_symbols-Unnamed_231
Genes (838): AANAT, ABCB9, ABCC8, ABHD1, ACADM, ACE, ACE2, ACER2, ACKR3, ACSL4, ACSS2, ACTA1, ACTN1, ACTN2, ACTN4, ACVR2A, ADAM9, ADGRG7, ADGRL1, ADIPOQ, ADORA1, ADRA2B, ADTRP, AFAP1L2, AGT, AIM2, AKT1, AKT2, ALAD, ALDH7A1, ALOX15, AMN, ANAPC13, ANGPT4, ANGPTL8, ANO6, ANXA1, ANXA6, ANXA8L1, APBA2, APH1A, APLNR, APOA4, APOBEC3D, APOE, APPL1, APPL2, APRT, AQP10, AR, ARF1, ARFGAP2, ARHGEF16, ARID1A, ARID4B, ARPIN, ARRB1, ASAH2, ASPM, ATG12, ATOH7, ATP13A2, ATP2A1, ATP2B1, ATP5IF1, ATP5MK, ATP6V0A2, ATP6V0E1, ATP6V1A, ATP6V1F, ATP7A, ATXN1, AXIN2, AZU1, BAG2, BAIAP2L2, BARHL2, BBS2, BCAM, BCL10, BECN1, BHMT, BICRAL, BMF, BMP10, BMP2, BMP6, BNC1, BNIP3, BRAF, BRD7, BRMS1L, C5AR2, CACNA1F, CACNA2D1, CACNG7, CADM1, CALY, CAMK1D, CAMK2A, CAMK2D, CAPN2, CARD10, CARD11, CARD8, CARMIL2, CASP8AP2, CATSPERD, CAV1, CAV3, CCL11, CCL16, CCN2, CCNB1, CCNB2, CCR2, CCT7, CD1C, CD34, CD3G, CD40, CD44, CD63, CD81, CDC16, CDKL5, CENPV, CEP44, CEP83, CFAP58, CH25H, CHMP6, CHRD, CHRND, CIAO2B, CKAP5, CLDN19, CLDN5, CLEC1B, CLEC4G, CLEC7A, CLK3, CLTA, CMPK2, CNOT10, CNOT6L, COL6A1, COL9A2, COX7A1, CPE, CPEB2, CPN2, CRACD, CRBN, CRYAA, CSF1R, CST11, CST7, CTDSPL2, CTNNA1, CTNNBIP1, CTSD, CUL9, CX3CR1, CYC1, CYCS, CYFIP2, CYP19A1, CYP26C1, CYP2A13, DAB1, DAB2IP, DAG1, DAZL, DBF4B, DBH, DCDC2, DDB1, DDOST, DDX5, DEFB103A, DEFB106A, DERL3, DESI1, DGAT1, DHRS3, DHRS7, DIPK2A, DLG1, DLG4, DLX2, DMD, DMTN, DMXL2, DNAH11, DNM1, DOCK10, DPF2, DRD1, DSCAM, DUSP16, DUSP3, E2F3, E2F7, EDN1, EEF2, EFNA5, EFNB3, EGR3, EHD3, EIF3L, EIF4E, ELOVL1, ELOVL7, EML2, ENOPH1, ENPP1, ENSA, ENTPD8, EOMES, EPHA2, EPO, ERAP1, ERCC2, ERFE, ERN1, ERRFI1, ETS1, ETV1, EXOSC2, EZH2, F2RL1, FAU, FBP1, FBXL13, FBXW8, FERMT1, FEZ1, FGD1, FGD2, FGF10, FGF2, FGF8, FGF9, FGFR1, FGFR2, FGFR4, FKTN, FLII, FLT4, FMO1, FOXE3, FOXO4, FOXP1, FOXP3, FSTL4, FTH1, FYN, FZD3, FZD7, FZD9, G3BP2, G6PD, GABBR1, GABRA4, GABRD, GAP43, GAS2L2, GAS6, GATA3, GATA4, GATAD2A, GBF1, GDF7, GFER, GHRHR, GHSR, GIT1, GJA5, GJB6, GJC3, GNA12, GNB1, GNG2, GOLGB1, GOLPH3L, GPN3, GPR151, GPS1, GPX1, GRB2, GRB7, GRIK2, GRIK3, GRM6, GSK3B, GSTO1, GSX2, GUCY2F, GZMB, H2BC18, H3-3B, H3C10, H3C7, H4C11, HACE1, HAND1, HDAC9, HDGFL3, HECTD1, HEPACAM, HERPUD1, HES1, HIC2, HINFP, HLA-G, HMGA1, HMX3, HNF1A, HOMER1, HOXA7, HPRT1, HS6ST2, HSD17B10, HSPA8, HSPB8, HTR1D, HTR7, HTT, IARS1, ID3, IFT81, IGFBP3, IHO1, IL10, IL11, IL17A, IL17RC, IL1B, IL1R1, IL2, IL37, IL9R, ILDR2, ILK, INCENP, ING3, ING5, INPP1, INSR, INTS11, IRAK1, IRF1, ISG20, ISL1, IST1, ITGA3, ITGA5, ITGB1, ITGB1BP1, ITK, JAK2, JARID2, JCAD, JMY, JUND, KASH5, KAT2A, KCNA5, KCNC4, KCNF1, KCNG3, KCNH1, KCNJ10, KDM4D, KDM5D, KEL, KIF15, KIF25, KIF26B, KIF5C, KIN, KLHDC2, KLHL5, KLK2, KPNA2, KPNA6, KREMEN1, LACC1, LATS2, LCK, LCP1, LGALS12, LGALS9, LHCGR, LHX2, LMNB2, LMTK2, LMX1A, LNPEP, LPA, LRIF1, LRP8, LRRC4, LRRC8E, LTA, LYN, MAGI2, MAP2K2, MAP3K12, MAP7D3, MAPK1, MAPK15, MAPK7, MAPK9, MAPKBP1, MAPT, MARCHF2, MARK2, MAS1, MCOLN1, MDK, MDM2, MED24, MED26, MEN1, MFN2, MGMT, MIER3, MIPEP, MLH1, MLLT3, MLX, MME, MMP12, MMP9, MMUT, MPLKIP, MPO, MPV17L, MR1, MRE11, MRPL11, MRPS14, MSH2, MSN, MT3, MTMR2, MTX3, MVD, MVK, MYF5, MYH15, MYH4, MYL2, MYO15A, MYOD1, MYOZ1, NAA35, NAAA, NADK, NBL1, NBN, NCAPG2, NCF1, NDEL1, NDST1, NDUFB4, NDUFC2, NDUFS7, NDUFS8, NECAB2, NEDD9, NEIL2, NEXN, NKG7, NKX3-1, NLE1, NLGN2, NLRP6, NLRP7, NME4, NME7, NMI, NOM1, NOP14, NOP53, NOVA2, NPM1, NPTN, NPTX1, NR2F6, NR4A3, NR5A1, NTN4, NTRK1, NUCB2, NUCKS1, NUP85, OBI1, OLA1, OPRD1, OPRK1, OR10A5, OR10H3, OR10Q1, OR13D1, OR2AG2, OR2V1, OR4F17, OR51Q1, OR5D18, OR6V1, ORC4, OSGIN2, OSTN, OXSR1, PABPC4, PACC1, PACSIN1, PAF1, PAFAH2, PAK2, PAPSS2, PBRM1, PCNA, PCSK1, PCSK2, PDCD5, PDE1B, PDE4A, PDE4B, PDE4D, PDGFRA, PDGFRB, PER2, PGAM4, PHB1, PHETA1, PIK3CD, PIK3CG, PIWIL4, PJA1, PKD2, PKIA, PLA2G1B, PLA2G2F, PLA2G4C, PLA2G4F, PLAU, PLB1, PLXNB2, PMS2, PNCK, PNKD, PNLIPRP2, PNP, POLR1B, POR, POU4F3, PPARD, PPM1D, PPP1R12A, PPP2CA, PPP2R5B, PPP3CB, PRCC, PRKAA1, PRKACB, PRKAR1A, PRKCD, PRKN, PROP1, PROX1, PRPF40A, PRXL2A, PSEN1, PSKH1, PSMB3, PSMB9, PSMC3, PSMD10, PSMD14, PSPH, PTBP1, PTCD2, PTGS2, PTK2, PTPN11, PTPN14, PTPN2, PTPN3, PTPN6, PTPRJ, QTRT2, RAB11B, RAB13, RAB23, RAB5B, RAB7A, RADIL, RAPGEF2, RASA1, RASAL3, RBM15, RDH12, RDX, RENBP, RET, RGCC, RGS2, RGS20, RHCG, RHO, RHOA, RHOB, RHOG, RHOXF1, RNF185, RNF19A, RNF38, ROCK2, RPGRIP1L, RPH3AL, RPL22, RPL36, RPS15, RPS27, RPS4Y1, RPS6KB1, RPTOR, RUBCNL, RUFY3, RUNX2, RYR2, S1PR1, SARAF, SARNP, SART1, SAV1, SCAMP5, SCN2A, SCN9A, SCNN1A, SCNN1D, SEC24A, SEC61A2, SELENOS, SEPTIN6, SEPTIN8, SERGEF, SERPINA5, SERPINB9, SERPIND1, SERPINE2, SERPINF2, SESN2, SETX, SFRP5, SFTPD, SFXN3, SGO2, SHANK1, SHISA3, SHISA6, SI, SIK1, SIRT1, SIX4, SKIC2, SKP2, SLC10A5, SLC13A5, SLC16A5, SLC18A1, SLC1A1, SLC1A7, SLC20A2, SLC22A4, SLC23A2, SLC25A12, SLC25A14, SLC25A4, SLC2A9, SLC37A1, SLC39A12, SLC41A1, SLC47A2, SLC4A1, SLC5A8, SLC71A1, SLC7A5, SLC9A1, SLITRK5, SMAD3, SMAD7, SMARCA2, SMARCC1, SMARCD3, SMARCE1, SMOC2, SMURF2, SNAI1, SNAI2, SNCA, SNX5, SOD1, SORT1, SOX7, SOX8, SP5, SPESP1, SPHK1, SPIDR, SPN, SPOCK3, SPPL2C, SPRED1, SPSB4, SPTBN1, SRC, SRD5A1, SRD5A2, SREBF2, SRPX2, SRSF4, SSH1, ST3GAL3, STAP1, STEAP3, STIM2, STK11, STK32A, STOM, STX7, SUMO1, SYNJ2, TAF10, TAF9, TAS2R5, TBL1XR1, TBL2, TCF23, TCF7L2, TELO2, TEX11, TFDP1, TGFB1, TGFB2, TGFBR2, TGM6, THY1, TIFAB, TLE4, TMBIM6, TMEM117, TMEM95, TNFRSF1A, TNFSF8, TNXB, TOMM40, TOP3B, TOR1B, TOX3, TP63, TPCN1, TRAM1, TRAPPC1, TRIM21, TRIM25, TRIM32, TRIM33, TRIM6, TRIM62, TRIML1, TRPC4, TRPC5, TRPM4, TRPM5, TRPM7, TRPV1, TRPV5, TRRAP, TSC2, TSNAX, TSPY9, TSPYL2, TTC23L, TTYH1, TUB, TUBA4A, TUBB, UBD, UBE2E1, UBE2L6, UBE2U, UBE2V2, UBR1, UBR2, UBR4, UGP2, UGT2A2, UNC13C, UPB1, UQCRFS1, USP18, UTP23, VGF, VHL, VPS28, VPS35, VPS35L, VPS4B, VTCN1, VTN, WBP2NL, WDR24, WDR74, WNT3A, WNT7A, WT1, WWTR1, YWHAE, ZBTB1, ZBTB20, ZBTB7A, ZDHHC5, ZFP28, ZFP36L2, ZHX2, ZNF383, ZNF485, ZNF550, ZNF675, ZNF830, ZNRF2, ZP4, ZYG11B
